Paper: PMC11495999
Gene lists read by software from the paper's tables and supplementary files (Rummagene). Names were converted to human gene symbols, whatever the organism studied; row order is not kept.

Column: 42255_2024_1134_MOESM3_ESM.xlsx-1a_steatosis-Unnamed_8
Genes (5): AGXT, GRHPR, HAO1, LDHA, PRODH2

Column: 42255_2024_1134_MOESM3_ESM.xlsx-1a_MASH-Unnamed_2; 42255_2024_1134_MOESM3_ESM.xlsx-1c-Unnamed_1
Genes (6): AGXT, GRHPR, HAO1, HOGA1, LDHA, PRODH2
